Paper: PMC10235968 (part 3 of 3)
Gene lists read by software from the paper's tables and supplementary files (Rummagene). Names were converted to human gene symbols, whatever the organism studied; row order is not kept.

Column: pnas.2220148120.sd01.xlsx-BACE1_5_UTR_CE-cDNA-RBPs-Unnamed_3
Caption: Dataset S01 (XLSX)  Click here for additional data file
Genes (977): SRSF1, ANXA2, U2SURP, ELOB, MAP2, TPM3, APOC1, VGF, STRAP, PSME3, EPRS1, MXRA7, UBC, RPL19, DDRGK1, HACD3, TBCA, AIFM1, PAICS, POLDIP2, VAPB, BTF3L4, MTPN, APOA1, RPL34, ACP1, NUBP1, IPO7, SEC31A, PSMD6, FXR1, DAP3, NPM1, LANCL2, CAP1, TAGLN2, LYZ, SUCLG2, PPOX, PSAT1, SRP19, TMEM167A, UBE2K, H4C8, RPS14, EML4, MYH11, ARG1, GNB2, EIF4A2, PRDX1, NNT, PIP, GANAB, MARCKS, DUT, LSM3, ARL3, PGM2, VDAC2, PPP2CA, ECHS1, PSMD1, CNDP2, BROX, OTUD3, CD5L, ANP32A, KIAA0232, ZBTB49, SFPQ, PRSS3, S100A11, LRRC59, RRAGA, RPS10, NT5DC2, DPYSL5, PCNP, PDIA3, APCS, MYH9, SND1, ZSCAN5B, DPM1, EIF1AY, AK9, RBMX, KANK2, SRP72, PHB1, PDE12, AIMP1, NARS1, CAPZA2, MS4A10, DLD, MSH2, TSLIG3B, RBP1, BUB1, APOL4, AKR1C3, MUC16, SCCPDH, CCT7, EEF1E1, LZIC, DCTPP1, GLS, BABAM1, ORC1, DECR1, HSPA4, FH, ACAT1, ARF1, NDUFV1, BZW2, BCAR1, ARPC5, SSB, IFIH1, LYPLA2, ANKRD27, RPS18, APOL1, OFD1, TKT, DIP2C, PRDX2, TMEM33, ETFA, PPP1R21, PYM1, MRPS28, PLIN3, CLIP1, ISOC2, PTMA, C9, SLC3A2, KLC1, EXOC6, RPL23A, DRAP1, PRDX3, APOA4, AASDH, RPLP0, LONP1, SAE1, GAD1, SUCLG1, PARD6G, RPS20, KIF5C, DLG3, MACF1, KIF18B, GNL1, SRP14, CTBP1, PIEZO1, SEMA5B, RPS15A, RPL36, DYNC1H1, ADO, ZSWIM9, SYNCRIP, MYH14, PHB2, TERF1, SRSF3, TMX1, LAMTOR1, HNRNPF, MDH1, MAPRE1, RARS1, CARD8, EIF3C, HEXB, PPIA, ESD, VAC14, RPS5, TMF1, ITGA9, LANCL1, LASP1, CTSD, ACOT2, YWHAH, ACTN4, RPL21, RNASET2, FTL, NUDT21, VTN, URB1, PMPCA, SDHB, COX5A, SUCLA2, ERLIN1, CDK6, SERPIND1, IARS1, SRI, TPP2, RBM8A, TXNDC12, RANBP1, PRMT5, TUBB6, SF3B2, RPL38, SH3GL1, PDIA4, SLC25A22, SLIRP, ACVR2B, MYL11, PRDX4, FDPS, ITGB1, HNRNPU, MAP10, CAPRIN1, DDX3X, DIMT1, PA2G4, SRPRB, ADRM1, BPNT1, SBSN, CRK, ARPC2, FBLN2, RPS17, ETFB, RAC3, EIF5A, CFAP100, RPL6, UBE2N, C1S, S100A6, EIF6, DDC, KIAA2013, CYCS, APRT, MAP3K20, PFN1, RPL18A, COL1A1, USO1, GSS, PRSS1, ACOT9, SSBP1, TRPT1, RASL11A, RAN, ALDOA, SSRP1, ACTA2, H1-5, BRI3BP, ANP32B, CBFA2T3, PPA1, SLC25A5, NRCAM, ASMTL, HECTD1, TIA1, CHCHD3, ABCE1, JAKMIP3, PRDX6, EXOC3L4, GC, EEF1G, HDGFL2, EIF3B, GAA, SCAMP2, RPL32, MT-CO2, OXSR1, HSPH1, FLG2, CNRIP1, CFL1, USP14, FAM120A, LRG1, SNRPD2, RPL5, CARS1, PCK2, OR2T35, ZMIZ1, PFDN6, GDI1, GNPNAT1, MYO1D, MIX23, PPP5C, NTPCR, CDV3, DLST, ARCN1, COPS5, COLEC11, PEPD, SUMO4, EIF4A3, SAA2-SAA4, RPS3A, AARS1, PMPCB, CCT2, PROS1, EIF3L, HRNR, CCDC144A, LAMP1, ADSS2, XPO1, F2, UGT1A1, IGL, RPL35, ZC3H15, MAP4, CDC37, HUWE1, VAMP2, CISD2, XRCC6, FLG, NIPSNAP2, NUDT1, RPL17, PLD3, PFKM, RAB4A, FLOT1, RPL29, SPTAN1, RRBP1, RPL31, GSN, EIF4EBP2, IMPA1, DHX30, ACIN1, COPA, HPX, SYNE1, VKORC1, COXFA4, AHSA1, PAFAH1B2, ITIH4, NCDN, MTCH2, IPO9, AGAP3, FNTA, GFUS, PFKL, GALNT11, CBR1, IMMT, EIF5B, PGAM1, PSMA3, GLO1, EIF2S2, RPL7A, FGA, CSF2RB, CSTA, NECTIN2, EDF1, ALYREF, DSG1, CCDC93, NOL4L, SPRR2B, NEDD8-MDP1, WDR77, TPM2, FKBP1A, VEPH1, SRP9, PSME3IP1, RBBP7, NAA10, PCNA, PSMD11, RPL27A, GSTO1, NPLOC4, ALDH18A1, TCP1, RPS8, HDHD5, GAP43, ARF4, PAK1, ITIH2, ADH5, LSM7, ANXA5, AFM, CAD, TMOD1, CADM1, CYGB, RDH11, SERBP1, WARS1, PMVK, SPMAP2L, ENO2, CDK5, FCN3, GOT2, PSMD8, A1BG, SLC25A6, APMAP, CTSB, FKBP3, DARS1, PSMC1, HNRNPA1, CRMP1, DIS3, ACTR2, TTN, SIGLEC16, PAM16, MTAP, RAB1A, GIPC2, RPL18, MYG1, KIFC3, AP5M1, ATP5F1A, ADARB2, TES, PIK3CG, CCT8, EIF4G1, PSMD2, UROD, PABPC1, EFL1, PFDN2, PDCD10, GSTP1, SDHA, DNAJC7, CIMAP3, MRPL43, FLNA, MRPS16, COX5B, CLU, SRPK2, MIF, APOD, TOR1AIP1, RPS25, RTL1, EIF3J, STMN1, TMPO, HADHA, MDK, STOML2, SOD1, CCT4, RNH1, MCM7, SUPT16H, RUVBL2, RTN4, RAP1B, RBP4, MCM2, SASH3, FKBP2, HRG, LSM4, RAB7A, H1-4, APOE, DNM1L, RPA1, PDHA1, NACA, RAB10, PSMC4, PSMC6, IRGQ, EIF2S3, UBE2V1, AK1, EIF3D, BOLA2, LDHA, ACLY, SEPTIN2, PSMA4, PTRHD1, DIABLO, PPP2R1A, SH3BGRL3, HSD17B10, AZGP1, KARS1, EEF1B2, WDR1, RPS16, PPA2, OPA1, COPG1, MCM4, TUBA1C, FKBP4, PGK1, MARCKSL1, MYH10, PSMD12, RFC2, RMND1, NUDCD2, OTUD7A, NAALADL1, DCD, COL18A1, PFAS, HNRNPD, MRPL1, RPS19, PSME2, PFKP, LAP3, OLA1, PDXP, AKR1A1, XPO7, CPOX, TPM1, FAU, TNPO1, MRPL11, ZFC3H1, RPS2, DSC1, SERPINC1, ARHGEF2, UBE2D2, RASD1, APOA2, ERGIC1, BAG6, DPYSL4, S100A8, PRKRA, MYL1, H2AC15, MED29, C8A, CRABP2, FGF10, SGPL1, RAB5C, FXR2, SRM, SART3, YKT6, SIGIRR, FIS1, BUD31, RBX1, ARHGDIA, MRI1, RPS26, APOC3, YWHAB, MLEC, FTSJ3, CACYBP, EML6, PCBP1, CIRBP, CTPS1, PSMA1, AP1B1, OTOG, PAIP1, DDAH2, RPL36AL, CKMT1A, CS, ELAVL2, GNAI3, CIAPIN1, FLNB, PSMC3, DBNL, PTPN1, EIF4B, RTN1, NUCKS1, CRABP1, TAF4, RPL35A, ATP5F1D, CORO1C, SFXN1, UCHL1, HINT1, TMSB4X, FEN1, ATP5F1B, HARS1, CAND1, MRPL38, DHRS7, LRRC47, SPTBN1, RTRAF, PRPF19, AGT, VPS35, PPP3CA, SAR1A, NME1-NME2, SERPINA3, LDAH, YBX1, VAT1, SCAMP3, BCAT1, RAB3D, RAB14, HSD17B4, PDHB, NSUN2, SEPTIN7, DDOST, ETF1, PAFAH1B3, MYL6, IGK, LTA4H, SEC22B, PDAP1, SNX12, RHEB, SERPINF2, DDAH1, ACTR3, PSME1, XRCC5, JCHAIN, TUBB2B, ALDH16A1, RPL3, JPT2, PCNT, CKAP4, NCALD, EIF3E, PSMD7, NADK2, H2BC5, NUCB1, EIF2S1, GRB2, TTBK1, CFH, DDX39B, SLC25A1, PRMT1, ME2, SET, HPRT1, PTGES3, DPP3, AK2, EMD, PRPH, SGTA, RPSA, TLK2, SHMT2, GNG5, COMT, PBK, FTH1, WDR75, LTF, CCT3, ATP5PD, ATP6V1E1, RPL37A, ATXN10, SLC30A3, SUB1, DAD1, LOC102724023, CPNE3, CSNK2A1, UBA2, TRMT112, TMT1A, CHCHD2, PLCG1, NIPSNAP1, QPRT, ILF3, QNG1, AKR1B1, RPL13, FGG, DLAT, DRG2, AHSG, JUP, NAGK, ATP5PO, IQGAP1, ORM1, EIF2B1, CALM3, SLC16A6, CANX, GGCT, PTBP1, SHROOM3, MRPL37, PC, RPS9, H1-10, TDRD12, TMEM198, PRDX5, TRMT5, CNTN1, TBC1D32, MAP1B, PDZD7, ATP5ME, TLN2, CDC42BPB, PGLS, RNMT, ATP5MG, APEX1, RCN1, EIF3G, MRPL24, GSTM3, EMC8, KIF21A, ERP29, RHOT2, CCDC47, TOMM34, EZR, STXBP1, PSMD4, ANP32E, DDX55, RPL27, PSMB6, LMO7, DCXR, NUDT5, CAPNS1, PPIF, COX7A2, ABRAXAS2, RPL15, C1orf35, AVPR1A, TUFM, SEC11A, PCDH11Y, GPX1, KPLCE, EEF1A2, CTTN, TBKBP1, ERO1A, RPL10, PPIB, RPL14, CEP170, PRKDC, ECI1, RPL10A, HGS, PINX1, KCTD4, PSMB5, GOT1, AMBP, NAPA, MRPS23, RPL24, EIF4A1, CARHSP1, PSMA7, EIPR1, TRNT1, DDX17, TUBB4B, TMSB10, PPM1G, ARPC4, HSPB1, HBB, HADHB, C1QBP, RPL7, CRYZ, HLA-B, PGRMC2, NDUFB4, TMED9, INTS4, CAPN14, ACTB, APEH, PPIH, S100A9, RPS28, MYDGF, MSH4, PGRMC1, PSPH, PRKRIP1, RPLP2, OCA2, PITPNB, DCX, KLHL35, COPS4, DARS2, TIMM8A, DSP, POLR2H, PKD2, TRIM28, DTYMK, NAE1, PECR, SEC61A1, HS3ST6, CASP14, DCTN6, FABP5, PRCP, PFN2, IGF2BP3, TXNDC17, FGB, GM2A, HYOU1, FN1, ATP6V0D1, RAB11A, MCM6, SCARB2, NCOA5, NUDCD1, MCM3, ADPGK, RPL30, PHGDH, RPL28, RPS3, NCBP1, RPS13, RPS29, HSF5, SMO, GCN1, ATP6V1C1, HSPA5, EEF1D, GMFG, SNRPA1, RPS6, XPR1, RPS23, NUTF2, TBCB, SEC23B, RPS11, RPL8, SERPINB12, KNG1, THOP1, PRKCSH, LPCAT2, PVR, CASP3, HMGB3, DHX9, GAPDH, UBE2M, LETM1, BDH2, C1QB, HBA2, PSMB3, SHQ1, PSMD14, NME4, TBCD, STIP1, CP, LRMDA, RPLP1, IGFN1, BLMH, HNRNPM, ECH1, RDX, COPB2, TXN, TSPYL5, NASP, TIPRL, ATIC, GDI2, RPL4, PSMD13, HNRNPA2B1, IDH2, HSDL2, ESYT1, CALM1, RPS7, IFT27, PGAM5, LCLAT1, MTHFD1, SNX6, SERPINA2, EIF4G2, PEBP1, GNAS, RPS12, EPB41, MPST, CKB, DBH, SKP1, NUDC, UBA1, PARK7

Column: pnas.2220148120.sd01.xlsx-BACE1_5_UTR_CE-cDNA-RBPs-Unnamed_5
Caption: Dataset S01 (XLSX)  Click here for additional data file
Genes (138): ACTN4, BBS2, FAM120C, SRPK2, JCAD, RPL11, FXR2, PPIA, HNRNPR, SRSF3, CDK18, MICAL2, NHS, SRP14, CLCA2, PHLPP1, MPC2, RPL27A, ACTG1, RBM20, PDIA4, POLR2B, CCT6A, FAM120A, ARSB, RPS27A, TIPRL, DDX21, LDHA, EIF4A3, PINK1, ASPM, MYL10, PIK3R4, MYH7, HS3ST6, TSPYL5, DDX28, H3-3A, NFKBIL1, PLCH1, HEATR5B, RPS6, ALKBH6, ACTBL2, GPATCH4, PKD1L3, CASKIN1, ALYREF, HNRNPA3, SRP9, HSPA9, BTBD2, GAPDH, LIMCH1, VCL, SYNCRIP, KDM2B, RBMX, FXR1, RPL34, DHX30, AURKAIP1, HNRNPA2B1, SASH3, LECT2, CMSS1, FHIP1B, ZFPL1, PEAK1, MGST3, TNC, HNRNPA0, SPIRE1, PRRT3, TRIM65, IGF2BP3, CHD7, LRTM3, CROCC, H1-2, ATP5F1B, ILF3, TUT4, CEP170, RBM39, RSBN1L, KIFC3, TUBB6, CLEC2B, H1-10, DNAJC9, VDAC3, CCDC158, KIF27, STARD9, SYNE1, DIS3L2, RTTN, NCF2, HNRNPUL2, DDX17, SRSF6, FYCO1, ZSWIM4, MASTL, USH2A, HGS, PPP1R1A, AAMP, CDK4, C8orf82, NOP53, SRGAP1, DHX57, SYTL5, HNRNPD, G3BP2, RPL36, ZDBF2, KLK13, SRSF7, VMA22, NSD1, HNRNPU, CD34, STIP1, SRSF5, ZMYM3, UMPS, TRAP1, GSS, NRK, OR1N2, ILF2, TBC1D1, MAP3K5, IQGAP1

Column: pnas.2220148120.sd01.xlsx-BACE1_5_UTR_CE-cDNA-RBPs-Unnamed_6
Caption: Dataset S01 (XLSX)  Click here for additional data file
Genes (845): MTAP, EXOC7, SNRNP200, LMAN2, DDX17, PLRG1, UQCRC2, SRPK2, PTMS, PGLYRP2, AGRN, RAC1, SMO, TIMM13, PAFAH1B2, CSNK2A1, PSMC4, PDCD10, MRPS23, SNAP91, HNRNPUL1, EIF3E, PSMB3, HK1, LAMTOR3, CRYZ, ACOT1, MANF, UGDH, ZYX, EFHD2, LSM7, NNT, GPX1, RPL10A, OAT, LUC7L2, RBM20, AP1G1, RPL24, SRP72, CHCHD3, EIF3B, CDK2, JAKMIP3, TBP, IDH3A, PRKRA, SNX3, ATP2A2, PFDN5, XPR1, HNRNPC, EIF4G1, PPP2R2D, SYNE1, MICOS10-NBL1, OGDH, BCL7A, EIF2B1, COPA, DNAJC8, SHQ1, DNAJC7, AK2, SNRPB, CHMP4B, FDPS, MGST3, FKBP2, TSFM, UCHL5, TSLIG3B, PCDHB4, RCSD1, SSRP1, PLCL2, PSMD5, SNRPA1, NCDN, EZR, RAB21, HMGB1, SSR2, PSMA4, HUWE1, SDHA, SACK1B, HNRNPAB, MRE11, PPP1CB, SPATC1L, TCEA1, BZW2, KTN1, ARPC1B, VPS26B, GNS, RPL4, CYB561, RBM8A, ACAD8, MYH10, GSTP1, TIMM44, CCT6A, EXOC4, RARS1, WDR1, TPM2, PAAF1, TNPO1, TARS1, P4HA1, H2AC4, RPL18, VPS4B, MET, TM9SF4, KLC1, ADK, GPX4, PPP1R3F, DCPS, DBN1, RAB6B, DNAJB11, ABCE1, CYFIP1, RPN1, PUS7, TCAF1, RAB4A, EIF3A, SUCLG1, SERPINF2, RPL6, WDR81, CENPF, MED16, ZNF207, DTD1, LSM6, OXSR1, HRG, HNRNPUL2, RDH11, SEC24C, NDUFB10, ELP2, IMPDH1, RPL29, CHADL, EIF4E, CHCHD2, TOP1MT, TLN2, RPL31, EIF5, POLDIP2, CPNE1, XPNPEP1, DCLK3, WWC3, CPD, NAA10, NSUN2, SNRPD1, USO1, PTDSS1, PRPF6, BAX, STAM, GLG1, SPTBN1, NEK9, IMMT, ELAVL3, RPL32, MTHFD1L, NDUFS2, COPG1, NANS, PPFIA2, INA, RPA1, ARF1, TMOD1, OR2AG2, RER1, SAE1, SAR1A, RAB7A, RELA, SYNCRIP, FGD1, PSMD6, COX4I1, HACD3, SEPTIN9, SPEN, GSPT1, PPP5C, KCTD3, PLAA, HBA1, ITGB1, SUCLG2, PIP4K2B, AGAP3, ASNS, RPL38, INTS4, AP5M1, ESYT1, MYH11, TMED4, PCDH1, DPM3, RBM4, MAP4, PURB, CPSF6, PAIP1, ADH5, DAP3, SRSF4, ASAH1, CAMK4, HMGN3, AFM, NCSTN, GPI, CPSF3, FLNB, CKAP5, PLEKHA7, UBQLN1, SOD2, PAFAH1B1, ATXN10, SRSF7, YME1L1, FLOT1, PSMD11, MRPL3, SRSF3, AASDHPPT, TOMM34, SNX12, HNRNPD, POLR2H, RPA2, FIS1, ATP5F1C, BCL2, EHD3, PTRHD1, TMEM33, ETFB, CLASP1, M6PR, LIN9, NSDHL, GSTO1, PLPBP, NDUFS6, BUB3, MARK2, CCDC91, CEP170, OSTC, HIBCH, SERPINA4, TMEM31, DCTN5, ARL3, UGGT1, RPL7A, ACP2, KIAA1549, UBLCP1, NT5DC2, PGRMC1, LRRC75A, RAB13, AGT, GFM1, RPL37A, KLC2, YBX1, VPS36, PPA1, BTF3, TUBG1, YRDC, PITPNB, SUPT16H, AP1B1, PLOD3, SUCLA2, ENOPH1, ACOX1, ENAH, RBP3, NTPCR, STX6, SH3GL1, APEH, NME1-NME2, LZTFL1, FNTA, CRNKL1, ACADVL, TRIM25, COMT, DTYMK, EPRS1, KPNA2, PAWR, TUBB6, ANKRD36, ZC3HAV1, CSDE1, GNL1, REV1, FHDC1, MRPS28, SNX27, SEC11A, COX6B1, HERC1, PFDN4, PCDH11Y, PARP9, GLO1, EIF3CL, AARS2, COX20, SGTA, RNASEH2B, SRSF1, ITGA9, DNM2, ARMC6, AMER2, FADS3, QNG1, GAPDH, SACM1L, PCMT1, DST, CADM1, DBNL, CD5L, SLC25A24, CLIC4, GOLGA3, DUOX1, HDGFL2, STXBP1, PRPF19, DIMT1, SFXN3, TSPYL5, DPY30, GFUS, HDLBP, UROD, MIX23, TIMM8A, RTRAF, TES, GM2A, ZRANB3, PYM1, PPP1R13L, SYAP1, PDXP, EFCAB5, NRCAM, DNM1L, SRY, C9, ACTR3, CPT1A, SIGLEC16, FUCA1, IMPDH2, RYR3, KIF21A, CREB5, KDELR2, ZPR1, RPL27A, PDE12, BCAT1, PRKCA, ATXN2L, SF3A2, UBQLN4, CLSTN1, ACOT7, AKR1C3, SSR4, STOML2, MRPL50, FXR2, CLCF1, SORD, MCCC2, NELFB, AGPS, CHMP5, CAPNS1, XRCC6, RBBP7, PARD6G, FXR1, UBAP2L, YIF1B, ETFA, RAB3A, SLC16A2, OTUD6B, RPL34, FTL, RPL35, NEDD8, TRAF2, ALDOC, ACAT2, LGALS3BP, NOL4L, MICOS13, STIP1, MCM7, COX7C, PPIH, BAG6, PHPT1, DDX55, EIPR1, GSR, PRDM7, ISYNA1, EML4, KIF18B, RFESD, PCNP, GSN, HSPBP1, TMPO, NAGK, TRIP11, GCN1, CDK5RAP3, PPP3CA, DNAJB1, SF3B2, TIMM9, MTHFD2, GLRX3, KRT34, MYO1B, PRPF8, PON1, SERPINA2, RPS6KB1, ABCB6, UMPS, GSK3A, CNST, HS3ST6, PFDN6, SOD1, UAP1, SPPL2B, ATP6V1A, FKBP1A, PLD3, SMG1, ACYP1, GAA, ADPRS, RPL15, SRPRB, BZW1, MAP1B, GNAS, RNMT, JPT2, KIF5B, RDX, ZNF605, RPS29, SF3A1, GALK1, CDC42BPA, TOR1AIP1, PECR, SPCS2, HM13, MAPK1, RPN2, DDX3X, MRPL27, CHN1, BDH2, GNAI2, MAD2L1, NUDT5, RPL36, F2, UBA3, DDX5, ERP29, TRMT10C, SPRR1B, PRELID2, RPL35A, PUM2, GNG4, NECAP1, GFPT1, CPOX, ARL1, MLEC, CAPZA1, MYL12B, RPL36A, CEP57L1, DRAP1, DHRS7, RPS15A, BMP15, PSMD1, DNAJC9, RAD23B, TEP1, MOB1A, IRGQ, CASP3, ZNF451, CYCS, ESD, TRNT1, LAMP2, LDAH, PPP1R7, MSH2, CAD, GNPNAT1, CHD1, GRXCR2, SYNJ1, SLC1A5, IQCB1, DCTN2, NDUFA5, NUDCD2, TCEAL5, NIT2, FUT8, PFKL, TKT, ADD1, PPFIA4, NCBP1, ATP6V1C1, AIFM1, LAMTOR1, TWF1, SEC61A1, IPO9, AKR1A1, SUGT1, PFN2, MSI2, EIF4EBP2, ILF2, CHMP2A, PPP2R5E, PCNA, CDC37, DRP2, QPRT, FERMT2, ECM1, SON, EIF5B, SF3B3, TM9SF3, PDCD4, PSMC1, SYNE2, S100A11, HINT1, ATP5MF, KCTD7, NUBP1, RBMXL1, ZZZ3, KNG1, CNTN1, VARS1, PAX9, ALDH9A1, RBBP8, GOLGA4, EIF4A3, RAB2A, NDUFB4, NAA15, SPMAP2L, CRABP2, ACY1, OTUD7A, SGPL1, ITIH4, FTO, MRPL37, MRPL43, ATOX1, DDAH1, CCT2, GSS, CUL4B, DARS1, ACTN4, OVCA2, ABCA7, VWA3A, SLC7A5, NPLOC4, HNRNPR, FLNA, LSM4, ATP5PD, NFS1, TBL2, KPNA1, C11orf58, MRPL1, IQGAP1, PBK, SLC25A18, COPB1, PANK2, SRRT, ARPC2, EIF3D, PSMA2, TSNARE1, HNRNPA2B1, WARS1, ATP5MG, ASB7, ZG16B, C2orf80, PDHB, PES1, RPL11, CNN3, TCF4, CTPS1, PPFIA1, ELOB, MRPS16, PPP6R3, RAB15, LAP3, MRPS7, IGF2BP3, CCDC47, FN3KRP, GRB2, MSH5, CLINT1, CNRIP1, CRK, NAXE, ADSS2, UBE2D3, TIMCC, PDE4DIP, ANXA4, TMED10, CBX3, ELAVL2, EIF4G2, PDCD6IP, COPS6, LSM2, XPO5, PNPT1, EPS15L1, PYCR1, EIF3I, MRPS22, VDAC3, CIB2, EIF2B4, EMD, ZSWIM9, EWSR1, AP2A1, BCKDHB, FAF1, PIN1, STRN4, PSMC3, NCKAP1, ATP6V0D1, XPO7, KIF16B, USP14, GPHN, PMFBP1, AIP, BCAP31, BROX, PSME3, ATP6V1G2, EIF3J, ARAF, COX7A2, SRC, BABAM1, TIMM50, DDT, COPB2, HAX1, WBP2, GLOD4, GLTP, DCAKD, CLTA, RALA, RPL26L1, PYCR2, TMT1A, ARL8B, LRRC45, PDCD5, CEACAM21, G3BP2, LPCAT2, LRG1, DYNLRB1, TMEM70, TRIP13, RALGAPA2, TPP2, DPP3, STUB1, H3-4, NDUFS3, PPME1, PRPS1, RPL28, PDHA1, MICAL1, LANCL1, ISOC2, PFAS, NDUFV2, CBR1, CD47, RNPEP, NONO, PCK2, RAB39A, RPL13A, ADRM1, DIS3, GNG8, MYDGF, DYNC1LI1, TAF15, HSD17B4, TBCD, PCYT2, HNRNPL, CDK6, RPS6, AFG3L2, CALR, STRAP, ACOT9, SEC61G, GCNT7, ACTR2, NDUFV1, LSM8, RPS10, GORASP2, RPL10, SPAG1, VAPB, TIPRL, ICE1, LCLAT1, CKB, BPNT1, GADD45GIP1, CARHSP1, ECI1, PTPN1, GMPS, CDK12, RAB14, GPR183, HPCAL1, MAP2K6, NME4, ACADM, DHX30, OTUB1, KIF5C, GPS1, DHRS4L2, HSDL2, CTPS2, EXOC3L4, ADGRF1, ANXA6, TSNAX, RPS17, NUB1, CYGB, NUDT21, KLHL35, AOAH, NSFL1C, SCPEP1, CLSTN3, PRPF31, SRP14, TNPO3, RTN4, GPSM1, IPO7, EDF1, PIAS1

Column: pnas.2220148120.sd01.xlsx-BACE1_5_UTR_CE-cDNA-RBPs-Unnamed_7
Caption: Dataset S01 (XLSX)  Click here for additional data file
Genes (574): DAP3, MYDGF, SRP19, PAFAH1B2, ALYREF, RPA1, DPP3, LSM7, CALM3, PDHA1, SUMO4, DLAT, ASMTL, CHCHD2, MSH4, GALNT11, EIF4A3, RFC2, DRAP1, WARS1, RPS6, DIS3, HDGFL2, ERP29, TMT1A, PCNT, GNL1, ATP6V1C1, EIF3D, GSN, NDUFV1, LAMTOR1, LMO7, PRCP, CCDC93, DIP2C, DIMT1, FNTA, PPIA, MCM7, TTBK1, PFN2, VAC14, EIF2S2, CTPS1, RBM8A, SASH3, SPTAN1, EIPR1, CARHSP1, ZC3H15, RPL14, MS4A10, MCM3, XPR1, KLHL35, S100A6, CARS1, ELOB, SF3B2, RPL32, HACD3, VAPB, COX7A2, HSF5, PBK, STOML2, BABAM1, CDK6, RPL27A, EPB41, ACVR2B, CBFA2T3, TERF1, SNRPA1, GSTP1, RBX1, HUWE1, LTA4H, IARS1, HNRNPD, SRP9, CKAP4, PRMT5, CDC37, ADRM1, BCAT1, ARPC4, RPL36AL, AIMP1, RPL36, EFL1, RTRAF, CORO1C, EPRS1, NADK2, AGAP3, STIP1, DRG2, KIF18B, NOL4L, RNMT, CNTN1, MRPL38, RPL18A, CCDC47, PSMD1, ESD, HNRNPA2B1, PDE12, CASP3, SIGLEC16, ILF3, PDCD10, EIF3E, SNX6, ARF1, TMED9, DTYMK, RPL6, TSLIG3B, ECI1, ACTN4, DNAJC7, FLNA, RPL31, COL1A1, ACTR2, HS3ST6, TLK2, ETFA, PCNP, RPL35, SUCLG1, ZFC3H1, MTCH2, RPL19, GNPNAT1, SUCLG2, PDZD7, IQGAP1, NTPCR, ALDH16A1, CRABP2, C9, EIF4EBP2, CDC42BPB, HNRNPF, OXSR1, C1QBP, DDRGK1, KARS1, ELAVL2, PSMD6, FXR2, NAALADL1, RPL29, PGM2, ARPC2, NCDN, EML4, USP14, GNAI3, USO1, RPL7A, CYGB, FN1, LPCAT2, MAPRE1, LANCL1, ATP6V1E1, TMEM33, CNDP2, PSME2, RPS29, VAMP2, SRSF1, ISOC2, YBX1, ERLIN1, H2AC15, PTRHD1, PECR, ATP5ME, COPB2, GM2A, FCN3, GSTO1, ATP5PD, RAP1B, ADARB2, F2, SHQ1, DDX17, SLC16A6, EIF5B, MTAP, AKR1C3, RAB7A, COL18A1, PTPN1, APEH, MSH2, NRCAM, QNG1, PVR, PSMC4, NUDCD2, NAGK, UGT1A1, AP1B1, FAM120A, JAKMIP3, PFAS, MRPS28, ACOT2, DCTN6, RPL3, MRPL1, SLC25A1, SRPK2, TMF1, LRMDA, IGF2BP3, EXOC6, PYM1, GRB2, PCNA, TNPO1, RPS15A, NNT, GNAS, DNM1L, IPO9, SAE1, SEC61A1, HNRNPM, TBC1D32, MRPL37, KIFC3, HSD17B4, RNASET2, EEF1E1, SAA2-SAA4, OFD1, TIA1, ETFB, MRPS23, H1-5, LTF, ABCE1, FLNB, MRPL24, DECR1, ABRAXAS2, PFDN6, STRAP, GFUS, CIMAP3, DHX30, CIRBP, RPL18, RBMX, SGTA, FIS1, U2SURP, ERGIC1, FKBP2, PSMD11, WDR1, ITIH4, MRPL43, ADSS2, CEP170, IRGQ, TMPO, OCA2, CBR1, CDV3, SAR1A, ATXN10, TOR1AIP1, HINT1, LDAH, EIF4G2, EMC8, HMGB3, BCAR1, AFM, RPL15, MUC16, BPNT1, TSPYL5, NPLOC4, POLDIP2, NUBP1, EDF1, CHCHD3, PPP1R21, IFIH1, PSMB3, SUPT16H, RAB14, POLR2H, PPIH, AP5M1, AKR1A1, SERPINF2, QPRT, SEC11A, IDH2, SPTBN1, JPT2, RAB3D, TLN2, PSME3, FTSJ3, GAA, TMOD1, PROS1, SMO, WDR75, GLO1, NAE1, ACTR3, PSMA4, LZIC, SGPL1, RPL21, CAPN14, TUBB4B, ADPGK, SERPIND1, NSUN2, OTUD3, UROD, BAG6, NME4, KIF21A, PRPH, INTS4, BRI3BP, PKD2, STXBP1, SRP14, EZR, ITGA9, RPS10, H1-4, MRPS16, RPL35A, SIGIRR, C1S, SEC23B, ITGB1, SYNE1, TUBB6, NECTIN2, BROX, PPP3CA, SUCLA2, SLC25A22, PARD6G, RBP4, BUB1, NT5DC2, OTOG, CD5L, NDUFB4, PCDH11Y, NUDT21, GCN1, SH3GL1, MAP10, ATP6V0D1, IFT27, PSME3IP1, TES, SRSF3, PPP5C, CRYZ, TIMM8A, SEMA5B, CFAP100, BDH2, CADM1, DDX3X, CFH, LOC102724023, PCK2, PC, CARD8, EIF4G1, NCALD, GMFG, APOL4, MAP1B, SRP72, KIAA0232, ATP5MG, XRCC6, ZMIZ1, EIF3J, NCBP1, RPL28, HSDL2, NME1-NME2, RASD1, FXR1, PSMD8, HEXB, DDX55, PIEZO1, PSMC3, PRPF19, EIF3C, AK2, FDPS, MYH10, MAP3K20, NEDD8-MDP1, TBKBP1, PLIN3, CTSD, BZW2, SDHA, PPOX, PMPCA, DYNC1H1, RPL38, SYNCRIP, C1QB, MACF1, IMMT, KIF5C, MYH11, RAB4A, MAP4, SFPQ, SERPINA2, AASDH, MLEC, LASP1, GLS, PAIP1, FKBP1A, WDR77, COPG1, SCCPDH, KIAA2013, COPS4, KNG1, MCM2, COPA, EMD, RPL4, ACOT9, THOP1, FLOT1, RBBP7, UBE2V1, RRAGA, SCAMP2, RASL11A, SRPRB, PDXP, NAA10, DLG3, CTTN, PGRMC1, LRG1, CSNK2A1, GSS, PFKP, NUCB1, SPMAP2L, TPP2, COPS5, UBA2, PRDX4, TRPT1, PRKRA, H1-10, EIF2B1, ADH5, LANCL2, TRMT5, URB1, SNX12, PFKL, RPL10, CNRIP1, HGS, PDIA4, PITPNB, ESYT1, CRK, PLCG1, HNRNPA1, CKB, ADO, ANKRD27, ARHGEF2, PSMC1, CAD, NUDT5, RPL34, DHRS7, PSMD2, RPS17, RPL24, GPX1, DARS1, ORC1, MCM4, TIPRL, MED29, VKORC1, CYCS, IPO7, RPL10A, EXOC3L4, LSM4, PDHB, TRNT1, PTMA, XPO7, GAD1, RPL37A, OTUD7A, MRPL11, RDH11, EIF3B, MYH14, TOMM34, PAK1, AIFM1, DDAH1, GAPDH, HRG, RARS1, MAP2, BUD31, C8A, ACIN1, MDK, SSRP1, PLD3, AGT, CPOX, ARL3, LCLAT1, SART3, RDX, TBCD, COMT, UBE2D2, LAP3, ZSWIM9, MYO1D, C1orf35, KLC1, PPA2, HECTD1, CAPRIN1, PIK3CG, SPRR2B, KCTD4, MPST, CAPNS1, MIX23, FTL, DBNL, PRKRIP1

Column: pnas.2220148120.sd01.xlsx-BACE1_5_UTR_CE-cDNA-RBPs-Unnamed_9
Caption: Dataset S01 (XLSX)  Click here for additional data file
Genes (33): HNRNPUL2, DHX30, DNAJC9, ACTN4, DDX17, FXR2, SRP14, SYNE1, SYNCRIP, TSPYL5, HS3ST6, CEP170, VDAC3, SRSF7, RPL34, RPS6, IGF2BP3, HNRNPA2B1, GSS, RPL27A, RBM20, RPL36, UMPS, ILF2, IQGAP1, TUBB6, TIPRL, CCT6A, RPL11, FXR1, G3BP2, MGST3, SRPK2

Column: pnas.2220148120.sd01.xlsx-BACE1_5_UTR_CE-cDNA-RBPs-Unnamed_10
Caption: Dataset S01 (XLSX)  Click here for additional data file
Genes (36): RBMX, RPS6, CEP170, IQGAP1, ACTN4, SRP14, SYNE1, DDX17, FAM120A, GSS, SRSF3, ALYREF, PDIA4, TUBB6, SRPK2, SASH3, FXR1, STIP1, EIF4A3, TIPRL, KIFC3, H1-10, HGS, RPL36, FXR2, RPL34, SYNCRIP, DHX30, HS3ST6, RPL27A, ILF3, IGF2BP3, SRP9, HNRNPA2B1, TSPYL5, PPIA

Column: pnas.2220148120.sd01.xlsx-BACE1_5_UTR_CE-cDNA-RBPs-Unnamed_11
Caption: Dataset S01 (XLSX)  Click here for additional data file
Genes (326): TIPRL, NUDT21, TOMM34, NUDT5, GRB2, APEH, ARPC2, SF3B2, LAP3, CPOX, PSMD1, AK2, HNRNPA2B1, INTS4, SERPINA2, HINT1, RBBP7, DTYMK, SH3GL1, NCBP1, LDAH, PFAS, ATP5PD, EIF5B, EIF4EBP2, RPS6, TLN2, ARL3, UROD, GAPDH, CKB, KIF5C, ACOT9, ATP6V1C1, PCNA, CYGB, GFUS, PDE12, FKBP2, NME4, TBCD, MTAP, RPS15A, LCLAT1, PSMC1, DDX17, NAGK, BCAT1, EMD, RPL6, SPMAP2L, TMOD1, EIF3D, SUCLG2, MRPS16, SUCLG1, MIX23, HNRNPD, CASP3, ARF1, FNTA, FIS1, RPA1, MRPL1, PDCD10, HSDL2, SAE1, TES, NT5DC2, CAPNS1, FXR1, BABAM1, RPL15, LSM7, SRPK2, JPT2, MCM7, TPP2, COPA, ELOB, CD5L, DNAJC7, SERPINF2, PSMA4, SNRPA1, ECI1, DIS3, ETFB, BROX, HACD3, CNRIP1, CHCHD3, CSNK2A1, COX7A2, NSUN2, EPRS1, TMPO, AFM, FXR2, MSH2, IRGQ, CNTN1, ACTR2, DARS1, GNAS, SRPRB, TSLIG3B, DDX3X, RPL35A, SDHA, CRK, TRNT1, SSRP1, NCDN, EDF1, EIPR1, IPO7, RPL35, SEC61A1, ATP5MG, LSM4, ERP29, PSMC4, HUWE1, COPG1, COPB2, RPL36, PAIP1, ATP6V0D1, PPP5C, PYM1, AP1B1, PGRMC1, EIF4G2, PPP3CA, SMO, NME1-NME2, STXBP1, HRG, RPL10, MRPL43, VAPB, NUDCD2, NAA10, ACTR3, KIF21A, RPL29, GNPNAT1, ESD, SGTA, MYDGF, TUBB6, PARD6G, PRKRA, NDUFV1, C9, PITPNB, CDC37, PCNP, PLD3, TSPYL5, TIMM8A, PDHB, ITGB1, PDXP, F2, PFN2, USP14, CCDC47, PPIH, CAD, MYH10, LAMTOR1, GPX1, FKBP1A, PRPF19, NPLOC4, SIGLEC16, SYNCRIP, ISOC2, NDUFB4, RPL28, HS3ST6, WARS1, AGT, CTPS1, ADRM1, EIF4G1, RAB7A, DAP3, XPR1, ABCE1, DDAH1, ITIH4, KLHL35, LRG1, MYH11, RAB14, PCK2, ELAVL2, BAG6, CRYZ, DDX55, DBNL, STRAP, IGF2BP3, DPP3, SGPL1, RPL32, PSMD6, GSS, PTRHD1, CADM1, PAFAH1B2, RPL7A, NTPCR, CBR1, PBK, RPS10, IQGAP1, TMT1A, DIMT1, EIF3E, PFDN6, MAP1B, RPL4, PSME3, ITGA9, SYNE1, PFKL, XPO7, PECR, LANCL1, FLNB, AKR1A1, RPL37A, RDX, NOL4L, BZW2, CARHSP1, HDGFL2, FTL, MLEC, EIF3B, CDK6, KIF18B, PSMC3, TNPO1, CRABP2, PCDH11Y, OXSR1, AIFM1, YBX1, KNG1, FLNA, NRCAM, NUBP1, EZR, LPCAT2, AKR1C3, QNG1, COMT, SHQ1, SRP14, RNMT, XRCC6, DRAP1, CHCHD2, NNT, GCN1, GAA, RAB4A, MRPL37, RPL38, RPS17, RPL31, GSN, EXOC3L4, AP5M1, ADH5, SAR1A, RPS29, POLDIP2, MAP4, PSMB3, ATXN10, SPTBN1, RPL10A, GM2A, GSTP1, ETFA, IMMT, EML4, CEP170, PDHA1, RPL27A, PSMD11, DNM1L, MRPS23, HSD17B4, MRPS28, PTPN1, IPO9, RPL34, SNX12, DHX30, JAKMIP3, SRSF1, RDH11, DHRS7, SUPT16H, EIF2B1, ZSWIM9, SEC11A, BDH2, ACTN4, RPL18, POLR2H, OTUD7A, FDPS, TOR1AIP1, STOML2, SUCLA2, RARS1, FLOT1, CYCS

Column: pnas.2220148120.sd01.xlsx-BACE1_5_UTR_CE-cDNA-RBPs-Unnamed_13
Caption: Dataset S01 (XLSX)  Click here for additional data file
Genes (351): CHCHD3, PSME3, PSMD1, DARS1, SRP9, PAIP1, RAB4A, CRYZ, YBX1, CCT6A, ATP6V0D1, KIFC3, IQGAP1, CDC37, RPL37A, F2, PECR, TMT1A, MYH10, RBBP7, SYNCRIP, RPL36, PFAS, ACTR2, WARS1, TOR1AIP1, HGS, RPL10A, MRPS28, RPA1, CAPNS1, EXOC3L4, NDUFB4, CRK, COMT, GAPDH, NOL4L, PPP5C, POLR2H, RPL11, CRABP2, BAG6, SHQ1, STIP1, NUBP1, CKB, PDXP, LSM7, BROX, RNMT, FLNB, MRPS16, BABAM1, HUWE1, NAA10, RPL15, ACOT9, GSN, H1-10, NME1-NME2, NRCAM, AP5M1, RPS17, NDUFV1, PCNA, VAPB, NUDT5, HRG, PCDH11Y, NCBP1, XPO7, PSMA4, SERPINA2, XRCC6, CSNK2A1, RPL35, PSMD6, ELAVL2, SSRP1, PDIA4, UMPS, ISOC2, PDHA1, ESD, PRKRA, CHCHD2, CPOX, EIF4A3, ATP6V1C1, CADM1, XPR1, RPL4, COPG1, PGRMC1, UROD, ATP5MG, FLOT1, SNX12, ETFB, DNAJC9, DPP3, BDH2, TOMM34, PTRHD1, PDE12, PITPNB, MRPL37, TNPO1, MAP1B, ARL3, PSMB3, LRG1, CAD, PPP3CA, SUCLA2, POLDIP2, KIF21A, GPX1, KNG1, RPL31, KIF5C, TLN2, NME4, MRPS23, RPL34, RPL27A, IPO7, EIF4EBP2, SPMAP2L, PRPF19, COPB2, CASP3, NCDN, MIX23, RAB14, PSMD11, PCNP, SH3GL1, MSH2, CNRIP1, STXBP1, RPL35A, MYH11, KIF18B, LDAH, RPS29, NTPCR, ACTR3, MGST3, PBK, IGF2BP3, ILF3, EIF3B, RBM20, DDX17, TBCD, QNG1, IPO9, SNRPA1, RPL38, PFN2, FTL, PLD3, APEH, SF3B2, LCLAT1, PAFAH1B2, HSDL2, C9, RDH11, ZSWIM9, LAP3, SYNE1, GCN1, TIPRL, DIMT1, GNPNAT1, RPS15A, TSPYL5, ADH5, SRP14, FLNA, ALYREF, RDX, RAB7A, ELOB, DDX55, ITIH4, ETFA, EPRS1, NPLOC4, DIS3, DTYMK, MYDGF, CYCS, LPCAT2, HNRNPD, NSUN2, FXR2, DDAH1, IMMT, EIF3D, PFKL, FKBP1A, CDK6, SUCLG2, PYM1, TUBB6, EML4, NT5DC2, AK2, RPL28, NNT, RPL10, FNTA, EIF5B, AP1B1, STOML2, TSLIG3B, EMD, DDX3X, ATP5PD, JPT2, SGTA, SRSF3, ADRM1, TMPO, RPL6, SASH3, HSD17B4, PDCD10, CBR1, INTS4, USP14, PFDN6, VDAC3, SIGLEC16, PSMC4, NAGK, ARF1, FIS1, RPL32, DBNL, TMOD1, TRNT1, GSS, CTPS1, CD5L, EIF2B1, DNM1L, EDF1, CYGB, GAA, AIFM1, PDHB, ILF2, IRGQ, ATXN10, FAM120A, DAP3, PSMC1, RBMX, STRAP, DHRS7, OTUD7A, SRPK2, CNTN1, SDHA, SEC11A, SAR1A, AFM, SUPT16H, ERP29, EIF4G1, G3BP2, SAE1, PPIA, ECI1, TPP2, TIMM8A, MRPL1, SPTBN1, EZR, GM2A, LANCL1, EIPR1, MTAP, CEP170, RPL7A, EIF3E, AKR1C3, RPL18, MAP4, EIF4G2, AKR1A1, RPL29, COX7A2, HNRNPUL2, PTPN1, SGPL1, OXSR1, ITGA9, SEC61A1, PARD6G, GRB2, HACD3, NUDCD2, SERPINF2, BCAT1, MLEC, ABCE1, DHX30, TES, BZW2, CCDC47, LSM4, JAKMIP3, GSTP1, SUCLG1, FDPS, DNAJC7, KLHL35, RARS1, ACTN4, GFUS, ARPC2, NUDT21, FKBP2, PSMC3, HINT1, PPIH, AGT, RPS6, GNAS, SMO, SRPRB, FXR1, DRAP1, PCK2, HNRNPA2B1, MCM7, SRSF7, ITGB1, COPA, RPS10, SRSF1, MRPL43, CARHSP1, HDGFL2, LAMTOR1, HS3ST6

Column: pnas.2220148120.sd01.xlsx-BACE1_5_UTR_CE-cDNA-RBPs-Unnamed_14
Caption: Dataset S01 (XLSX)  Click here for additional data file
Genes (22): TIPRL, SYNE1, RPS6, IGF2BP3, FXR1, SRPK2, ACTN4, CEP170, SRP14, GSS, RPL34, HNRNPA2B1, HS3ST6, FXR2, RPL36, RPL27A, DHX30, IQGAP1, TSPYL5, TUBB6, SYNCRIP, DDX17
